Paper: PMC12618760
Gene lists read by software from the paper's tables and supplementary files (Rummagene). Names were converted to human gene symbols, whatever the organism studied; row order is not kept.

Column: 13619_2025_272_MOESM2_ESM.docx-1-Antibody
Genes (8): POU5F1, HOXB9, SOX2, NANOG, CDX2, SOX1, TBX6, MEOX1
